Paper: PMC10025971 (part 8 of 16)
Source: Rummagene, which extracts columns of genes from supplementary tables. Genes are given as human symbols even where the study used another organism, and not in the table's order.

Column: mmc19.xlsx-immune-Unnamed_41
Caption: of each sample using the "GSVA" R package.29 Detailed information is available in the **Table S18**  Table S18. Gene signatures mentioned in the study for GSVA analysis, related to Figures 3 and 4
Genes (14): AGT ATP1B1 BCKDHA CLEC1A DLD EIF3M ETFA GNG4 GPC1 HK3 NME1 PGAM2 RCSD1 SORD

Column: mmc19.xlsx-immune-Unnamed_42
Caption: of each sample using the "GSVA" R package.29 Detailed information is available in the **Table S18**  Table S18. Gene signatures mentioned in the study for GSVA analysis, related to Figures 3 and 4
Genes (13): ANGPTL3 ATP6V0B BDH2 DBH ETFB GNG5 GPC3 NME2 PGAM4 RYR1 SLC25A10 SLC2A9 THBD

Column: mmc19.xlsx-immune-Unnamed_43
Caption: of each sample using the "GSVA" R package.29 Detailed information is available in the **Table S18**  Table S18. Gene signatures mentioned in the study for GSVA analysis, related to Figures 3 and 4
Genes (12): ANGPTL4 CASP7 FH GNG7 GPC4 NDUFA6 NME4 PDPN PGAM5 PKP2 SAV1 SLC26A2

Column: mmc19.xlsx-immune-Unnamed_44
Caption: of each sample using the "GSVA" R package.29 Detailed information is available in the **Table S18**  Table S18. Gene signatures mentioned in the study for GSVA analysis, related to Figures 3 and 4
Genes (13): APOA1 COX10 CYB5R3 ENO1 FAH GNG8 GPC5 IDH3A NUDT5 PGD SELE SLC2A5 VCAM1

Column: mmc19.xlsx-immune-Unnamed_45
Caption: of each sample using the "GSVA" R package.29 Detailed information is available in the **Table S18**  Table S18. Gene signatures mentioned in the study for GSVA analysis, related to Figures 3 and 4
Genes (13): ADGRE1 APOA2 ARTN COX11 COX6C ENO3 GNG10 GPC6 IDH3B IL4I1 PGK1 PNP SELP

Column: mmc19.xlsx-immune-Unnamed_46
Caption: of each sample using the "GSVA" R package.29 Detailed information is available in the **Table S18**  Table S18. Gene signatures mentioned in the study for GSVA analysis, related to Figures 3 and 4
Genes (12): APOA4 COX15 ENO2 FOLH1 GNG11 GSTO1 IDH3G PGK2 PPAT PPFIA4 SH3KBP1 UQCRH

Column: mmc19.xlsx-immune-Unnamed_47
Caption: of each sample using the "GSVA" R package.29 Detailed information is available in the **Table S18**  Table S18. Gene signatures mentioned in the study for GSVA analysis, related to Figures 3 and 4
Genes (12): APOB COX17 EXT1 FTCD GART GNG12 HS6ST2 IDH2 NDUFAB1 PGLS SIT1 SLC2A1

Column: mmc19.xlsx-immune-Unnamed_48
Caption: of each sample using the "GSVA" R package.29 Detailed information is available in the **Table S18**  Table S18. Gene signatures mentioned in the study for GSVA analysis, related to Figures 3 and 4
Genes (12): APOC1 COX4I1 EXT2 GAMT GNG13 HADHB LDHA PFAS PFKFB1 PKLR SLC2A3 SLC35B3

Column: mmc19.xlsx-immune-Unnamed_49
Caption: of each sample using the "GSVA" R package.29 Detailed information is available in the **Table S18**  Table S18. Gene signatures mentioned in the study for GSVA analysis, related to Figures 3 and 4
Genes (11): APOC2 ATP6V1E1 COX5A FBP1 FBP2 GATM GNGT2 LDHB PAICS PKM SIGLEC10

Column: mmc19.xlsx-immune-Unnamed_50
Caption: of each sample using the "GSVA" R package.29 Detailed information is available in the **Table S18**  Table S18. Gene signatures mentioned in the study for GSVA analysis, related to Figures 3 and 4
Genes (12): ADSL APOC3 COX5B FBP2 GCDH GNAI1 LDHC LDLR NDUFS6 PCK1 RPE SKAP1

Column: mmc19.xlsx-immune-Unnamed_51
Caption: of each sample using the "GSVA" R package.29 Detailed information is available in the **Table S18**  Table S18. Gene signatures mentioned in the study for GSVA analysis, related to Figures 3 and 4
Genes (12): APOC4 ATIC COX6A1 GAL3ST1 GCSH GLUD1 GNAI2 LDHAL6B LGMN PFKFB1 RPIA THUMPD2

Column: mmc19.xlsx-immune-Unnamed_52
Caption: of each sample using the "GSVA" R package.29 Detailed information is available in the **Table S18**  Table S18. Gene signatures mentioned in the study for GSVA analysis, related to Figures 3 and 4
Genes (12): ADSS2 APOE COX6B1 COX7B GCK GLDC GLO1 GNAQ LPL PFKFB2 SLC2A10 TIGIT

Column: mmc19.xlsx-immune-Unnamed_53
Caption: of each sample using the "GSVA" R package.29 Detailed information is available in the **Table S18**  Table S18. Gene signatures mentioned in the study for GSVA analysis, related to Figures 3 and 4
Genes (12): AMT APOF CAD COX6C FH GCGR LDHC LRPPRC PFKFB3 PNLIP SLC2A11 ZEB2

Column: mmc19.xlsx-immune-Unnamed_54
Caption: of each sample using the "GSVA" R package.29 Detailed information is available in the **Table S18**  Table S18. Gene signatures mentioned in the study for GSVA analysis, related to Figures 3 and 4
Genes (12): ACER3 CGA CLDN9 COX7A2 ENC1 GCG LRP1 MDH2 PFKFB4 SLC2A12 UMPS UQCR11

Column: mmc19.xlsx-immune-Unnamed_55
Caption: of each sample using the "GSVA" R package.29 Detailed information is available in the **Table S18**  Table S18. Gene signatures mentioned in the study for GSVA analysis, related to Figures 3 and 4
Genes (12): COX7A2L DHODH FFAR1 FGF21 GNMT LPA LRP2 OGDH PGAM4 RETREG1 SLC16A1 SLC2A13

Column: mmc19.xlsx-immune-Unnamed_56
Caption: of each sample using the "GSVA" R package.29 Detailed information is available in the **Table S18**  Table S18. Gene signatures mentioned in the study for GSVA analysis, related to Figures 3 and 4
Genes (12): ARF1 COX7B FBXO30 FMOD GLS2 GLUL IDH3B MCCC1 RRM1 SLC16A8 SLC2A1 SLC2A14

Column: mmc19.xlsx-immune-Unnamed_57
Caption: of each sample using the "GSVA" R package.29 Detailed information is available in the **Table S18**  Table S18. Gene signatures mentioned in the study for GSVA analysis, related to Figures 3 and 4
Genes (12): ARF3 B3GAT1 COX7C FCGR2C GAPDH GLS MCCC2 NDUFV1 RRM2 SLC16A3 SLC2A1 SLC2A2

Column: mmc19.xlsx-immune-Unnamed_58
Caption: of each sample using the "GSVA" R package.29 Detailed information is available in the **Table S18**  Table S18. Gene signatures mentioned in the study for GSVA analysis, related to Figures 3 and 4
Genes (11): ARNT2 COX8A GAPDHS GLS2 INS MRPL15 MTR NDUFA7 SLC2A2 STAC TXN

Column: mmc19.xlsx-immune-Unnamed_59
Caption: of each sample using the "GSVA" R package.29 Detailed information is available in the **Table S18**  Table S18. Gene signatures mentioned in the study for GSVA analysis, related to Figures 3 and 4
Genes (12): ARNT CPT1A CYCS G6PD GPR87 ITPR3 LTC4S NDUFC2 SHMT1 SLC25A32 SLC2A3 TXNRD1

Column: mmc19.xlsx-immune-Unnamed_60
Caption: of each sample using the "GSVA" R package.29 Detailed information is available in the **Table S18**  Table S18. Gene signatures mentioned in the study for GSVA analysis, related to Figures 3 and 4
Genes (12): ARSA CS GCLM GPI GYS2 KCNJ11 MAN1B1 MOCS3 NDUFA12 NDUFB3 SLC2A4 TYMP

Column: mmc19.xlsx-immune-Unnamed_61
Caption: of each sample using the "GSVA" R package.29 Detailed information is available in the **Table S18**  Table S18. Gene signatures mentioned in the study for GSVA analysis, related to Figures 3 and 4
Genes (12): ABCC1 ARSB CYB5A G6PC1 GCLC MDH1 MIOX NDUFB3 PRKAR1A SLC2A5 TYMS UQCRC2

Column: mmc19.xlsx-immune-Unnamed_62
Caption: of each sample using the "GSVA" R package.29 Detailed information is available in the **Table S18**  Table S18. Gene signatures mentioned in the study for GSVA analysis, related to Figures 3 and 4
Genes (12): ARSD CYB5R3 GALNS HAO1 MMD MOCS2 NDUFA6 NDUFS2 PRKAR1B SLC2A6 TKTL1 UCK1

Column: mmc19.xlsx-immune-Unnamed_63
Caption: of each sample using the "GSVA" R package.29 Detailed information is available in the **Table S18**  Table S18. Gene signatures mentioned in the study for GSVA analysis, related to Figures 3 and 4
Genes (12): ARSL CYC1 G6PC2 GALK1 HSD17B10 MTHFD2 NDUFB4 PRKAR2A RGS16 SDHB SLC2A7 UCK2

Column: mmc19.xlsx-immune-Unnamed_64
Caption: of each sample using the "GSVA" R package.29 Detailed information is available in the **Table S18**  Table S18. Gene signatures mentioned in the study for GSVA analysis, related to Figures 3 and 4
Genes (12): ARSF CYCS G6PC1 GALT HGD IL12A MTHFR NDUFA13 PRKAR2B SLC2A8 UPP1 VDAC3

Column: mmc19.xlsx-immune-Unnamed_65
Caption: of each sample using the "GSVA" R package.29 Detailed information is available in the **Table S18**  Table S18. Gene signatures mentioned in the study for GSVA analysis, related to Figures 3 and 4
Genes (12): ASAH1 DECR1 GALE HNMT LHX9 MTRR NDUFB6 P2RX5 PRKACA SLC2A9 TIMM10 XDH

Column: mmc19.xlsx-immune-Unnamed_66
Caption: of each sample using the "GSVA" R package.29 Detailed information is available in the **Table S18**  Table S18. Gene signatures mentioned in the study for GSVA analysis, related to Figures 3 and 4
Genes (11): DLAT GCKR HPD MMUT NDUFB7 PRKACB SLC2A7 SMPD1 TALDO1 TK1 TOMM22

Column: mmc19.xlsx-immune-Unnamed_67
Caption: of each sample using the "GSVA" R package.29 Detailed information is available in the **Table S18**  Table S18. Gene signatures mentioned in the study for GSVA analysis, related to Figures 3 and 4
Genes (12): ACOT7 AGL DLD HAL IDH2 ITGB4 ITPA NDUFB9 PKLR PRKACG QPRT TKT

Column: mmc19.xlsx-immune-Unnamed_68
Caption: of each sample using the "GSVA" R package.29 Detailed information is available in the **Table S18**  Table S18. Gene signatures mentioned in the study for GSVA analysis, related to Figures 3 and 4
Genes (11): AK7 CEL COASY DLST GAPDHS GNS ICAM3 NDUFA2 PRKCA TPI1 UROC1

Column: mmc19.xlsx-immune-Unnamed_69
Caption: of each sample using the "GSVA" R package.29 Detailed information is available in the **Table S18**  Table S18. Gene signatures mentioned in the study for GSVA analysis, related to Figures 3 and 4
Genes (10): BDH1 CYB5R3 ECH1 GLCE IDO1 LCT METRNL NDUFA3 NT5C PKLR

Column: mmc19.xlsx-immune-Unnamed_70
Caption: of each sample using the "GSVA" R package.29 Detailed information is available in the **Table S18**  Table S18. Gene signatures mentioned in the study for GSVA analysis, related to Figures 3 and 4
Genes (11): ABCB6 ECHS1 GBE1 GLB1 INMT MARCKS NDUFB8 NNMT NT5M PRKACG TNFRSF1A

Column: mmc19.xlsx-immune-Unnamed_71
Caption: of each sample using the "GSVA" R package.29 Detailed information is available in the **Table S18**  Table S18. Gene signatures mentioned in the study for GSVA analysis, related to Figures 3 and 4
Genes (11): ADORA2B ADSS1 BHMT DIO3 ECI1 ENPP1 GYG1 IRF1 MLX NDUFB10 PGK2

Column: mmc19.xlsx-immune-Unnamed_72
Caption: of each sample using the "GSVA" R package.29 Detailed information is available in the **Table S18**  Table S18. Gene signatures mentioned in the study for GSVA analysis, related to Figures 3 and 4
Genes (11): AGL BMX ENPP2 ETFA GNPDA1 HTR2B IVD NDST3 NDUFB2 PPP2CA UPP2

Column: mmc19.xlsx-immune-Unnamed_73
Caption: of each sample using the "GSVA" R package.29 Detailed information is available in the **Table S18**  Table S18. Gene signatures mentioned in the study for GSVA analysis, related to Figures 3 and 4
Genes (11): AGRN CALD1 CYP11A1 ENPP3 ETFB GCAT GPC1 NDUFC1 NT5C1A PGAM2 PPP2CB

Column: mmc19.xlsx-immune-Unnamed_74
Caption: of each sample using the "GSVA" R package.29 Detailed information is available in the **Table S18**  Table S18. Gene signatures mentioned in the study for GSVA analysis, related to Figures 3 and 4
Genes (10): AK3 CKB CYP39A1 ETFDH GPC3 MOCOS NAMPT NDUFA1 NT5C1B PLCB1

Column: mmc19.xlsx-immune-Unnamed_75
Caption: of each sample using the "GSVA" R package.29 Detailed information is available in the **Table S18**  Table S18. Gene signatures mentioned in the study for GSVA analysis, related to Figures 3 and 4
Genes (10): ACOT12 AK4 CKM DUT FDX1 GPC4 NDUFB1 PCCA PLCB2 TRAF3IP2

Column: mmc19.xlsx-immune-Unnamed_76
Caption: of each sample using the "GSVA" R package.29 Detailed information is available in the **Table S18**  Table S18. Gene signatures mentioned in the study for GSVA analysis, related to Figures 3 and 4
Genes (10): AKR1A1 CKMT2 CRAT FH GPC5 NDUFS5 NUDT13 PCCB PLCB3 TLR8

Column: mmc19.xlsx-immune-Unnamed_77
Caption: of each sample using the "GSVA" R package.29 Detailed information is available in the **Table S18**  Table S18. Gene signatures mentioned in the study for GSVA analysis, related to Figures 3 and 4
Genes (10): AGPAT1 ALDH7A1 B4GALNT1 CKMT1A FXN GPC6 NDUFB5 PDXK POMP TRAF1

Column: mmc19.xlsx-immune-Unnamed_78
Caption: of each sample using the "GSVA" R package.29 Detailed information is available in the **Table S18**  Table S18. Gene signatures mentioned in the study for GSVA analysis, related to Figures 3 and 4
Genes (10): ACOX1 ALDH9A1 DUSP14 GLUD1 HSPG2 KYNU NNT NUDT1 RAP1A SLC2A1

Column: mmc19.xlsx-immune-Unnamed_79
Caption: of each sample using the "GSVA" R package.29 Detailed information is available in the **Table S18**  Table S18. Gene signatures mentioned in the study for GSVA analysis, related to Figures 3 and 4
Genes (9): ACOX2 AHCYL1 ALG1 GOT2 MAPDA NDUFS1 PTGS2 SLC2A2 SLC7A5

Column: mmc19.xlsx-immune-Unnamed_80
Caption: of each sample using the "GSVA" R package.29 Detailed information is available in the **Table S18**  Table S18. Gene signatures mentioned in the study for GSVA analysis, related to Figures 3 and 4
Genes (9): ACOX3 ANG DDX31 GPI LIAS NDUFV1 PANK2 SLC2A3 STK11

Column: mmc19.xlsx-immune-Unnamed_81
Caption: of each sample using the "GSVA" R package.29 Detailed information is available in the **Table S18**  Table S18. Gene signatures mentioned in the study for GSVA analysis, related to Figures 3 and 4
Genes (9): ANGPTL4 CAV1 ENTPD7 GPX4 LIPT1 NDUFS2 PANK3 SLC2A4 SYT5

Column: mmc19.xlsx-immune-Unnamed_82
Caption: of each sample using the "GSVA" R package.29 Detailed information is available in the **Table S18**  Table S18. Gene signatures mentioned in the study for GSVA analysis, related to Figures 3 and 4
Genes (9): ANKZF1 ENTPD8 GRPEL1 GSTZ1 NDUFA10 NFYB PANK4 SLC2A5 TALDO1

Column: mmc19.xlsx-immune-Unnamed_83
Caption: of each sample using the "GSVA" R package.29 Detailed information is available in the **Table S18**  Table S18. Gene signatures mentioned in the study for GSVA analysis, related to Figures 3 and 4
Genes (9): ACP5 ARPP19 CREBBP GSR GYG2 HADHA NDUFA9 SLC45A2 TKT

Column: mmc19.xlsx-immune-Unnamed_84
Caption: of each sample using the "GSVA" R package.29 Detailed information is available in the **Table S18**  Table S18. Gene signatures mentioned in the study for GSVA analysis, related to Figures 3 and 4
Genes (9): AIMP1 ARTN CD36 GYS1 HADHB LHPP NADK NDUFA5 VAMP2

Column: mmc19.xlsx-immune-Unnamed_85
Caption: of each sample using the "GSVA" R package.29 Detailed information is available in the **Table S18**  Table S18. Gene signatures mentioned in the study for GSVA analysis, related to Figures 3 and 4
Genes (9): AIMP2 AURKA CDS1 GYS2 HCCS MLXIPL NDUFS3 NUDT15 PARP4

Column: mmc19.xlsx-immune-Unnamed_86
Caption: of each sample using the "GSVA" R package.29 Detailed information is available in the **Table S18**  Table S18. Gene signatures mentioned in the study for GSVA analysis, related to Figures 3 and 4
Genes (9): ADIPOR1 B3GALT6 CDS2 EEF1E1 HAS1 HSD17B10 NDUFV2 NUDT16 PTGIS

Column: mmc19.xlsx-immune-Unnamed_87
Caption: of each sample using the "GSVA" R package.29 Detailed information is available in the **Table S18**  Table S18. Gene signatures mentioned in the study for GSVA analysis, related to Figures 3 and 4
Genes (9): ADIPOR2 B3GAT1 CTPS2 HAS2 HSPA9 MCCC1 NDUFS8 PC UGCG

Column: mmc19.xlsx-immune-Unnamed_88
Caption: of each sample using the "GSVA" R package.29 Detailed information is available in the **Table S18**  Table S18. Gene signatures mentioned in the study for GSVA analysis, related to Figures 3 and 4
Genes (9): B3GAT3 CETP GNG2 HAS3 HTRA2 MCCC2 NDUFS7 RBP1 RRM2B

Column: mmc19.xlsx-immune-Unnamed_89
Caption: of each sample using the "GSVA" R package.29 Detailed information is available in the **Table S18**  Table S18. Gene signatures mentioned in the study for GSVA analysis, related to Figures 3 and 4
Genes (9): ACOT9 ADRA2C B3GNT3 COXFA4 DCTPP1 HEXA IDH1 MTR RBP2

Column: mmc19.xlsx-immune-Unnamed_90
Caption: of each sample using the "GSVA" R package.29 Detailed information is available in the **Table S18**  Table S18. Gene signatures mentioned in the study for GSVA analysis, related to Figures 3 and 4
Genes (9): B4GALT1 CACNA2D2 CCNC HEXB IDH2 MAT1A NDUFS6 NUDT18 RBP4

Column: mmc19.xlsx-immune-Unnamed_91
Caption: of each sample using the "GSVA" R package.29 Detailed information is available in the **Table S18**  Table S18. Gene signatures mentioned in the study for GSVA analysis, related to Figures 3 and 4
Genes (9): ALDH6A1 ARL2BP B4GALT2 HMMR IDH3A NDUFV3 NUDT9 SDC1 UGT8

Column: mmc19.xlsx-immune-Unnamed_92
Caption: of each sample using the "GSVA" R package.29 Detailed information is available in the **Table S18**  Table S18. Gene signatures mentioned in the study for GSVA analysis, related to Figures 3 and 4
Genes (8): B4GALT4 BCHE CACNA1C IDH3B MTAP NDST1 NDUFA8 SDC2

Column: mmc19.xlsx-immune-Unnamed_93
Caption: of each sample using the "GSVA" R package.29 Detailed information is available in the **Table S18**  Table S18. Gene signatures mentioned in the study for GSVA analysis, related to Figures 3 and 4
Genes (8): B4GALT7 CIDEA GLP1R IDH3G MTRR NDST2 NDUFS4 SDC3

Column: mmc19.xlsx-immune-Unnamed_94
Caption: of each sample using the "GSVA" R package.29 Detailed information is available in the **Table S18**  Table S18. Gene signatures mentioned in the study for GSVA analysis, related to Figures 3 and 4
Genes (8): AKAP5 BIK CLOCK HK1 IMMT NAALAD2 OGDH SDC4

Column: mmc19.xlsx-immune-Unnamed_95
Caption: of each sample using the "GSVA" R package.29 Detailed information is available in the **Table S18**  Table S18. Gene signatures mentioned in the study for GSVA analysis, related to Figures 3 and 4
Genes (8): BPNT1 CPNE1 DLST HK2 ISCA1 KCNS3 NNMT SLC5A6

Column: mmc19.xlsx-immune-Unnamed_96
Caption: of each sample using the "GSVA" R package.29 Detailed information is available in the **Table S18**  Table S18. Gene signatures mentioned in the study for GSVA analysis, related to Figures 3 and 4
Genes (8): CACNA1H CPNE3 DLAT HK3 IQGAP1 ISCU LRP12 NQO1

Column: mmc19.xlsx-immune-Unnamed_97
Caption: of each sample using the "GSVA" R package.29 Detailed information is available in the **Table S18**  Table S18. Gene signatures mentioned in the study for GSVA analysis, related to Figures 3 and 4
Genes (8): CAPN5 CPNE6 HYAL2 KCNB1 LDHA OAT PDHA1 SLC23A1

Column: mmc19.xlsx-immune-Unnamed_98
Caption: of each sample using the "GSVA" R package.29 Detailed information is available in the **Table S18**  Table S18. Gene signatures mentioned in the study for GSVA analysis, related to Figures 3 and 4
Genes (8): CASP6 CPNE7 IDS KCNG2 LDHB OAZ2 PDHB SLC23A2

Column: mmc19.xlsx-immune-Unnamed_99
Caption: of each sample using the "GSVA" R package.29 Detailed information is available in the **Table S18**  Table S18. Gene signatures mentioned in the study for GSVA analysis, related to Figures 3 and 4
Genes (8): ACACB CD44 GNB5 IDUA LRPPRC OAZ3 PDHX TCN1

Column: mmc19.xlsx-immune-Unnamed_100
Caption: of each sample using the "GSVA" R package.29 Detailed information is available in the **Table S18**  Table S18. Gene signatures mentioned in the study for GSVA analysis, related to Figures 3 and 4
Genes (8): CDK1 MAOB NUP160 OAZ1 PDK1 POMC RAPGEF3 TCN2

Column: mmc19.xlsx-immune-Unnamed_101
Caption: of each sample using the "GSVA" R package.29 Detailed information is available in the **Table S18**  Table S18. Gene signatures mentioned in the study for GSVA analysis, related to Figures 3 and 4
Genes (8): CENPA CLPS DBT MDH1 PDK2 PFKM SLC19A2 SNAP25

Column: mmc19.xlsx-immune-Unnamed_102
Caption: of each sample using the "GSVA" R package.29 Detailed information is available in the **Table S18**  Table S18. Gene signatures mentioned in the study for GSVA analysis, related to Figures 3 and 4
Genes (8): BCKDHA CHPF COQ3 MDH2 PDK3 PFKL PRSS1 STXBP1

Column: mmc19.xlsx-immune-Unnamed_103
Caption: of each sample using the "GSVA" R package.29 Detailed information is available in the **Table S18**  Table S18. Gene signatures mentioned in the study for GSVA analysis, related to Figures 3 and 4
Genes (8): BCKDHB CACNA1D CHPF2 COQ6 MFN2 PDK4 PFKP PRSS3

Column: mmc19.xlsx-immune-Unnamed_104
Caption: of each sample using the "GSVA" R package.29 Detailed information is available in the **Table S18**  Table S18. Gene signatures mentioned in the study for GSVA analysis, related to Figures 3 and 4
Genes (8): ABCC8 AZIN1 CHST1 COQ7 MGST3 PDP1 PRKACA TTR

Column: mmc19.xlsx-immune-Unnamed_105
Caption: of each sample using the "GSVA" R package.29 Detailed information is available in the **Table S18**  Table S18. Gene signatures mentioned in the study for GSVA analysis, related to Figures 3 and 4
Genes (8): ACACA CHST12 CYP1A1 MPC1 PDP2 PRKACB SLC25A21 VNN1

Column: mmc19.xlsx-immune-Unnamed_106
Caption: of each sample using the "GSVA" R package.29 Detailed information is available in the **Table S18**  Table S18. Gene signatures mentioned in the study for GSVA analysis, related to Figures 3 and 4
Genes (8): CHST2 CYP1A2 ITPR2 MRPL11 OGDH PPARD PRKACG VNN2

Column: mmc19.xlsx-immune-Unnamed_107
Caption: of each sample using the "GSVA" R package.29 Detailed information is available in the **Table S18**  Table S18. Gene signatures mentioned in the study for GSVA analysis, related to Figures 3 and 4
Genes (8): CHST4 CYP1B1 DLST GC ITPR1 KERA MRPL15 RXRA

Column: mmc19.xlsx-immune-Unnamed_108
Caption: of each sample using the "GSVA" R package.29 Detailed information is available in the **Table S18**  Table S18. Gene signatures mentioned in the study for GSVA analysis, related to Figures 3 and 4
Genes (8): CHST6 CYP27A1 DLAT KHK LRAT MRPL34 PPP2R5D SUCLA2

Column: mmc19.xlsx-immune-Unnamed_109
Caption: of each sample using the "GSVA" R package.29 Detailed information is available in the **Table S18**  Table S18. Gene signatures mentioned in the study for GSVA analysis, related to Figures 3 and 4
Genes (8): AMN CITED2 CYP46A1 MRPL35 PDHA1 PHKA1 STX1A SUCLG2

Column: mmc19.xlsx-immune-Unnamed_110
Caption: of each sample using the "GSVA" R package.29 Detailed information is available in the **Table S18**  Table S18. Gene signatures mentioned in the study for GSVA analysis, related to Figures 3 and 4
Genes (8): CLDN3 CYP4B1 MRPS11 PARP9 PDHB PHKA2 RAPGEF4 SCO1

Column: mmc19.xlsx-immune-Unnamed_111
Caption: of each sample using the "GSVA" R package.29 Detailed information is available in the **Table S18**  Table S18. Gene signatures mentioned in the study for GSVA analysis, related to Figures 3 and 4
Genes (8): BCO1 CLDN9 CYP4A11 KCNC2 MRPS12 PDHX PHKB SCO2

Column: mmc19.xlsx-immune-Unnamed_112
Caption: of each sample using the "GSVA" R package.29 Detailed information is available in the **Table S18**  Table S18. Gene signatures mentioned in the study for GSVA analysis, related to Figures 3 and 4
Genes (7): BCO2 CLN6 CYP51A1 MRPS15 PHKG1 SLC25A15 SUCLG1

Column: mmc19.xlsx-immune-Unnamed_113
Caption: of each sample using the "GSVA" R package.29 Detailed information is available in the **Table S18**  Table S18. Gene signatures mentioned in the study for GSVA analysis, related to Figures 3 and 4
Genes (7): COG2 CYP7A1 GSTO2 MRPS22 PHKG2 SLC25A2 SURF1

Column: mmc19.xlsx-immune-Unnamed_114
Caption: of each sample using the "GSVA" R package.29 Detailed information is available in the **Table S18**  Table S18. Gene signatures mentioned in the study for GSVA analysis, related to Figures 3 and 4
Genes (7): COL5A1 CYP7B1 MMAA MRPS30 OTC PRPS1 TRAP1

Column: mmc19.xlsx-immune-Unnamed_115
Caption: of each sample using the "GSVA" R package.29 Detailed information is available in the **Table S18**  Table S18. Gene signatures mentioned in the study for GSVA analysis, related to Figures 3 and 4
Genes (7): COPB2 CYP8B1 DAO MMAB MTRF1 PRPS2 UCP1

Column: mmc19.xlsx-immune-Unnamed_116
Caption: of each sample using the "GSVA" R package.29 Detailed information is available in the **Table S18**  Table S18. Gene signatures mentioned in the study for GSVA analysis, related to Figures 3 and 4
Genes (7): CTH CYP2C8 DDO MTRR NMNAT1 PRPS1L1 UCP2

Column: mmc19.xlsx-immune-Unnamed_117
Caption: of each sample using the "GSVA" R package.29 Detailed information is available in the **Table S18**  Table S18. Gene signatures mentioned in the study for GSVA analysis, related to Figures 3 and 4
Genes (7): CXCR4 CYP2C9 MTX2 NMNAT2 PAH PKLR SLC25A27

Column: mmc19.xlsx-immune-Unnamed_118
Caption: of each sample using the "GSVA" R package.29 Detailed information is available in the **Table S18**  Table S18. Gene signatures mentioned in the study for GSVA analysis, related to Figures 3 and 4
Genes (7): CYB5A CYP2C19 LALBA NDUFA1 PCBD1 PNPO UQCRC1

Column: mmc19.xlsx-immune-Unnamed_119
Caption: of each sample using the "GSVA" R package.29 Detailed information is available in the **Table S18**  Table S18. Gene signatures mentioned in the study for GSVA analysis, related to Figures 3 and 4
Genes (7): CYP4F2 DCN LCT NDUFA2 PNMT RDH11 UQCRC2

Column: mmc19.xlsx-immune-Unnamed_120
Caption: of each sample using the "GSVA" R package.29 Detailed information is available in the **Table S18**  Table S18. Gene signatures mentioned in the study for GSVA analysis, related to Figures 3 and 4
Genes (7): CYP4F3 DDIT4 LUM NDUFA3 PAPSS1 RFK UQCRB

Column: mmc19.xlsx-immune-Unnamed_121
Caption: of each sample using the "GSVA" R package.29 Detailed information is available in the **Table S18**  Table S18. Gene signatures mentioned in the study for GSVA analysis, related to Figures 3 and 4
Genes (7): COXFA4 CYP4F11 DEPDC1 GAA PYCR1 THTPA UQCRH

Column: mmc19.xlsx-immune-Unnamed_122
Caption: of each sample using the "GSVA" R package.29 Detailed information is available in the **Table S18**  Table S18. Gene signatures mentioned in the study for GSVA analysis, related to Figures 3 and 4
Genes (7): AGRN CYP2J2 DLD MAN2B1 NDUFA5 PRODH UQCRFS1

Column: mmc19.xlsx-immune-Unnamed_123
Caption: of each sample using the "GSVA" R package.29 Detailed information is available in the **Table S18**  Table S18. Gene signatures mentioned in the study for GSVA analysis, related to Figures 3 and 4
Genes (7): CYP11B1 DPYSL4 LRP10 MAN2B2 NDUFA6 PSMC5 UQCRQ

Column: mmc19.xlsx-immune-Unnamed_124
Caption: of each sample using the "GSVA" R package.29 Detailed information is available in the **Table S18**  Table S18. Gene signatures mentioned in the study for GSVA analysis, related to Figures 3 and 4
Genes (7): CYP11B2 DSC2 LRP8 MAN2C1 NDUFA7 PSMA8 UQCR10

Column: mmc19.xlsx-immune-Unnamed_125
Caption: of each sample using the "GSVA" R package.29 Detailed information is available in the **Table S18**  Table S18. Gene signatures mentioned in the study for GSVA analysis, related to Figures 3 and 4
Genes (7): ALDH4A1 CYP21A2 ECD NDUFA8 NMNAT3 SLC25A11 UQCR11

Column: mmc19.xlsx-immune-Unnamed_126
Caption: of each sample using the "GSVA" R package.29 Detailed information is available in the **Table S18**  Table S18. Gene signatures mentioned in the study for GSVA analysis, related to Figures 3 and 4
Genes (7): ACAD9 CPT1A EFNA3 MANBA NDUFA9 OCA2 PPCS

Column: mmc19.xlsx-immune-Unnamed_127
Caption: of each sample using the "GSVA" R package.29 Detailed information is available in the **Table S18**  Table S18. Gene signatures mentioned in the study for GSVA analysis, related to Figures 3 and 4
Genes (7): CPT2 EGFR MDH1 NDUFAB1 NDUFAF4 RPS4Y2 TPK1

Column: mmc19.xlsx-immune-Unnamed_128
Caption: of each sample using the "GSVA" R package.29 Detailed information is available in the **Table S18**  Table S18. Gene signatures mentioned in the study for GSVA analysis, related to Figures 3 and 4
Genes (7): CYP17A1 EGLN3 MDH2 NDUFB1 NUBPL SLC6A7 VKORC1

Column: mmc19.xlsx-immune-Unnamed_129
Caption: of each sample using the "GSVA" R package.29 Detailed information is available in the **Table S18**  Table S18. Gene signatures mentioned in the study for GSVA analysis, related to Figures 3 and 4
Genes (7): CPT1B ELF3 MGAM NDUFB11 NDUFB2 PPCDC SLC6A8

Column: mmc19.xlsx-immune-Unnamed_130
Caption: of each sample using the "GSVA" R package.29 Detailed information is available in the **Table S18**  Table S18. Gene signatures mentioned in the study for GSVA analysis, related to Figures 3 and 4
Genes (7): COX18 CYP19A1 ERO1A FLAD1 NDUFB3 OGN SLC6A11
